Source: Rummagene, which extracts columns of genes from supplementary tables. Genes are given as human symbols even where the study used another organism, and not in the table's order.

Genes (883): NLRP10, UHMK1, BRDT, N4BP2, AXL, CYP3A4, PSKH2, MAP3K9, PRKD1, CACNA1F, MAP3K1, ERCC4, TYRO3, DICER1, NYNRIN, NOS2, ELF4, CHRNA3, CSNK1E, NUP210, PCSK7, PLCG1, IGF1R, EPHB1, BIRC6, HIPK4, STK17B, DTX1, STAT3, ETV5, NCAPD3, PDK2, RIPK1, MALT1, HNF1A, HOXD10, ANKK1, SRPK2, NOTCH2, GMPS, FANCC, GLG1, DRD2, NSD1, UBR5, ATP11A, MAP2K4, SIX4, SGK3, IRS1, RIPK4, BRCA2, ATM, FGFR4, SERPINA12, NUAK1, NIPBL, PER1, COL18A1, EIF2AK2, URB2, NTRK3, MECOM, MN1, EP300, RPL22, RBL2, POMK, STK36, CASP2, MST1R, ROS1, EPHA4, SCRIB, RASGRF2, SP1, SCD5, RGL2, GCNT2, MARK2, ADAM29, TTBK1, TAOK3, HDAC6, EDN1, PLK2, CLK3, CSNK2A1, HAPLN1, AR, GSDME, NPR1, FSCB, PTPRC, PPP3R1, MET, PAX5, PRKAA2, FBN2, CDK1, DYRK4, MAP3K14, NLRP6, LAMP1, PPP3CC, DAPK1, INSRR, ANGPTL4, ARHGEF7, PTK2, FANCA, FMN2, LRP1B, DIP2C, PKN1, LGR5, CHD1, AKT1, TNK2, SOS1, UBE2O, PAK1, STK4, RIPK3, CAMK1G, MYCN, DGKB, AFDN, ASPSCR1, TLN1, NSD3, RPS6KC1, TP53BP1, PLAG1, ROR2, STIL, ATP10A, JAG2, MAPK14, AIFM1, ARHGAP29, FLNC, PIGU, PLCB2, TSC2, KLF6, ANAPC5, TOP1, DVL1, STAG3, MYCL, CREB1, TOP2B, KMT2C, MKNK1, ZNF423, STAT5B, GTSE1, AFF1, RPS6KL1, CDC42BPB, ADAMTS18, OR4E2, NR3C1, MAP4K1, ASTN1, TIMP3, RIOK2, NLRP3, CDK16, ZFP69B, SPRY2, HNRNPH1, SMURF1, ELN, NEK3, NUP214, CAMK4, TPM4, RUNX1T1, NOS3, MLKL, PKN2, MYH10, KALRN, PIK3C2B, GRIK1, TPR, HNRNPA2B1, TRIP11, DKK1, AKAP4, PTGS2, SS18, SPP1, SPEN, BAP1, LPP, CAMKK2, MYO3A, PIK3CD, DDX6, TOX, TRIM24, KSR1, TCF12, SUFU, USP6, MAPKAPK2, MGA, CDK20, RNASEL, RBL1, TSHR, NFKB1, FANCB, ROBO2, NEK11, MFSD2A, EGFR, TAF1, BMP2K, TEC, PIP5K1B, RASGRF1, AFF3, MAP3K7, INPP4B, TNN, JARID2, LETM2, FLT1, FOXO3, MAP2K3, DBF4, RPS6KA5, EEF1D, ADGRG4, CHEK2, TNFRSF1B, ARID1A, PCDH15, CUBN, SMG1, FBN1, STAT1, FASTK, SLC60A1, SUZ12, NUTM1, CDH1, TEK, PIK3R4, RGS22, WNK1, FANCE, EIF4B, ERN2, PRKCG, FLNB, LASP1, EGF, PTK6, OMD, FNBP1, ROCK2, SLCO4A1, HSPA4, ERCC5, EPHA10, ATR, NCOA3, SRF, RIOK1, GPR119, HIPK2, CHRNA5, TCERG1L, TLE1, BCL11A, CDK4, EPHB3, CIITA, PIK3C2G, HEPH, RB1, NRK, ITGAV, LRP6, MAPK4, ECM1, ALPK3, CDKL4, ZNF521, PTCH1, ADAM28, NTRK2, TET1, ITPR2, SETDB1, TLK2, GRK1, FUS, ARNT, FLI1, ROCK1, VAV1, STRN4, CYFIP1, DDX10, CASP7, ALPK1, FCRL4, SBK2, PAXIP1, LAMA1, SRPK1, TOP2A, SSX1, PLK3, SLK, SMC2, BMI1, MAP2K1, TRIM42, ZMYM2, APC, FBXW7, SMAD4, MINK1, MTMR11, CFI, MAF, ZNF668, HSP90AA1, SMARCA4, FANCG, PTPN11, PGAP3, PRKCB, ERBB2, TYK2, CAD, RPGRIP1, STK31, BRAF, FBXO43, PNCK, ACACA, TSSK2, CYB5R4, CDK8, EXT1, HRAS, ITGA5, MYT1, LCK, FIP1L1, KPNA5, RPS6KA3, ACVR2A, RECQL4, CARS1, ETV1, TNFRSF11B, EPHA1, ABCA3, NUP98, SKIL, CBL, PDGFRA, FN1, STK25, PKHD1, BMPR2, TPO, TESK1, MITF, MAP3K4, PDGFRB, CDC5L, KDM6A, TBX22, ADGRB1, MSN, ERBB3, CASP3, CSPG4, WNK2, PRP4K, RFC4, ERBB4, PLPP5, EPHA3, MAPK7, RRM2, NR2F1, TTL, PHIP, CHD5, FANCM, MAP4K5, PRKAA1, LNX2, PRKG1, KIT, MYH9, CHEK1, MMP2, MYH11, CTSV, MAPK8, MAST4, LATS1, YAP1, BRD2, RPS6KA4, FANCI, NPR2, CDK18, PTTG1, GAB1, STAT5A, GRIN2A, PTK7, TNFSF10, MAPKBP1, RAG1, ZFYVE9, EPHA7, GHR, LIMK2, EPHA8, ADK, PGGT1B, SIRT1, HDAC4, AIFM3, TENM1, INHBA, PIP4K2A, PAPPA, WBP4, POU5F1B, CLTCL1, DSTYK, SLC22A15, SP140, HERC2, SHC1, PTPN22, RAD51, IKZF3, PML, PRKCZ, EPHA5, FZD1, ABCC3, CAMK2G, CDK15, AXIN1, MMP8, PI4KA, BLK, GRK6, BCL10, CREBBP, CASP4, FLNA, MAPK1, LRP1, VEGFD, TRIM67, UNC13C, CARD11, MMP20, RHPN2, PHF3, WNK4, FOS, BLM, NACA, ERCC3, CDKL2, PIK3CA, CRTC1, STK33, HSP90B1, ABCC4, FBLN5, BRD4, ABL2, CSNK1G1, OBSCN, CDC73, REM1, NEK8, ROBO1, GNAQ, TOPBP1, RUNX2, ULK4, WT1, PRAME, PIK3R2, MCM3AP, ZNF217, LMTK3, TTN, CDK13, RAD50, CIT, HOXA13, DYRK2, BAX, PPARGC1A, ITGB6, CYP1A2, CASP6, TNFRSF8, PRKD3, NEK10, CDKL3, GUCY2C, JAK3, DACH1, NIN, MAP4K3, ASPH, MAP3K3, PRKAR1A, EPHA6, TCF21, ZBTB16, CTNNA2, NAV3, NF1, MAP3K6, F8, CASP1, DCLK2, BMP4, GLI2, MPPED2, CLP1, BIRC5, CDH2, AKAP6, BLNK, MAMDC4, CYP24A1, PRKDC, CACNB2, FYN, EIF4G1, FANCL, NUP133, FGFR3, IL1R2, MAP2K5, MAPK10, RPS6KA6, SNRK, NCAM1, PAK6, PMS1, RAF1, TBX18, TIE1, GRIN2B, FANCF, CLTC, DGKG, TRAF2, TNRC6B, CDKN2A, CDKL5, EDNRA, ELK1, TG, LRRK2, RANBP17, PSKH1, HDLBP, RIF1, LMNB1, PXDN, TNIK, DPYD, MAP3K13, CTBP2, SLC6A8, PIP4K2B, MUTYH, PPARG, CDC42BPA, CNTN5, TRRAP, MYO3B, BRIP1, IKBKB, SERPINB4, CARD9, P2RX7, NOTCH3, RHOA, ACACB, BUB1B, EIF2AK3, MAP3K5, PINK1, TRIO, ADCK1, GNAS, PLD1, EIF2AK4, NTRK1, ADAMTSL3, MYLK2, RARG, CDK5, CD40LG, DMPK, TWF1, CASP10, MYO18B, HNF1B, GUCY1A2, DNMT3B, PTK2B, CDH3, NEXMIF, NOTCH4, CHD9, TRIM36, TPH1, PAX3, MELK, GRIA3, AKAP9, SCD, AMER1, RBM15, ITGA7, CSMD3, KDR, LRP2, EHBP1, TRPM6, LDLR, MSH2, TMPO, PIK3C2A, BCL2L1, STKLD1, ITGB4, HECW1, PPM1E, SORL1, MRTFA, ALPK2, CYP27B1, RICTOR, XPA, GPHN, DAB1, AKAP12, MRE11, PIK3R1, PRDM16, MAP3K19, SIK3, STK24, RPS6KA1, CD40, PRAG1, ERCC6, TESK2, IKBKE, EPS15, CATSPERB, WRN, NPAT, BICRA, COL14A1, PTCH2, SIK1, ICAM1, STK38, ABL1, NUP153, CLPTM1L, RAD21, NOVA1, ITGA10, RGL1, RIMS2, ADARB2, TGS1, MAST2, SCYL3, SMAD2, MAP3K2, CSPP1, NFKB2, WLS, MYLK4, GLI1, ARHGEF10, PRKCQ, BRF2, TRIM37, FCGR2B, FER, PTEN, PTPRD, SGK1, TGFBR2, BTRC, CDK14, EEF2K, MASTL, CILK1, GUCY2F, ERCC2, RABEP1, PDZRN4, DAXX, LRRC2, ESR2, PCM1, EPO, TNFRSF1A, HOXC11, SPTAN1, SSU72, PKMYT1, DOCK3, ITGB1, BTK, PLCG2, TLK1, AKT3, ADAM18, ACVR1B, TGFB2, BUB1, TPM3, NEDD9, PPP1R3A, NUMA1, LRGUK, NTSR1, TEX14, MED13L, TP53, FASN, ATRX, DST, RARA, PEX5L, GATA2, RNF130, ADGRB3, PTPRT, MCF2, MAP3K8, KMT2A, AGAP2, LRRC7, TGFBR1, NEK2, DNAH8, SMAD7, MKNK2, HIPK3, COL3A1, NDE1, STK40, LEMD1, IL6ST, PLEKHA5, NCOA2, SBDS, LMTK1, PLAT, NF2, BCR, RASA1, SACS, KTN1, PDCD11, NLRP1, PGR, ERLIN2, FANCD2, UBE3B, MAP3K20, TRIB1, MATK, CSF1R, MLLT10, SLC22A3, RAPGEF2, NUDT11, ADHFE1, ALK, ARHGEF12, CD79B, TRPM7, DFFA, CDK11A, MAP3K12, TAB2, ACVR1, CLK1, EIF4A2, FOXO1, NR4A3, JAK1, TRPS1, ATF2, EPHB4, ACVR2B, TRPM8, STK3, CDH11, WEE1, SLC29A1, CIC, LZTR1, POU5F1, FGFR2, AFF4, CHD8, TSSK3, PRCC, ARFGEF1, KIAA1549, DBN1, ITPR1, ALS2, GPR141, MTOR, NFKBIA, TTK, PREX2, PIK3CG, VPS13B, TLR3, CNTN6, PI4KB, MMP1, PARP1, FOXO4, NRBP1, COL1A1, MAP3K11, RBBP8, HIF1A, MAK, HMMR, PDE4DIP, ADAMTS19, MSH3, FLCN, THBS3, CYP2B6, SEMA5B, RAP1GDS1, MAP2K6, CARD10, MEF2A, PRKACB, SPEG, CTNNB1, SULF1, MYLK, ELAVL1, ADAM32, MYH1, TBCK, MAST1
Column: 12864_2016_2911_MOESM1_ESM.xlsx-Table_4-Additional_file_1_Table_4_Mutation_rate_per_million_base_in_cell_lines_and_tumors_in_breast_cancer_Overlapping_genes

Genes (1333): KIF21B, LAD1, H3-4, PKD1L2, HEY1, RHPN1, ZCCHC14, SLC7A2, DHRS7C, COX10, GFRA2, CSMD1, S100A13, LRRC36, EBAG9, ATP9A, CMTM4, CIMIP1, FBXO32, BNIP3L, DTL, PYCR3, ATP6V1B2, C1orf116, PTPRC, PBXIP1, ARFRP1, SPATA33, PDF, SLC7A6, PPDPF, CDRT15, TCFL5, ATP6V1C1, SMCP, FABP5, PTK6, PIWIL2, PRCC, MEAK7, TADA1, GATA4, CAVIN1, VN1R5, ZNF496, GLG1, EIF4A1, GTF2E2, DEFA3, ARL5C, RRAD, VAC14, MPHOSPH6, MAF, IGL, SCARA5, DPYS, FCRLA, HS3ST3A1, OAZ3, THEM6, MOB3B, SLC16A13, UTP23, HDGF, SPEM2, UAP1, PIK3R6, CTC1, DCSTAMP, GLMP, ZFP90, SLC30A8, CDCA2, ACTN2, TK2, NEK7, NDRG1, KCNG4, LTAP1, ADGRG5, TG, ANXA13, ASAH1, TUBB3, S100A1, JMJD4, MMP15, PTK2, GPATCH4, PARP1, DDX27, TRIM51, ADGRB1, NUDT18, SLC9A8, PACC1, ATP6V1G3, FCAMR, DLGAP2, RIPOR1, LSM14B, ZC3H11A, PPP2R2A, NDRG4, PRSS55, CTDNEP1, DNAAF11, CLN8, PDGFRL, RANGRF, ARC, ENY2, SNAI3, SDE2, ERICH1, ISG20L2, TMEM107, CNBD1, HSPA6, BHLHE23, ARF1, FAM78B, PKD1L3, LRRC19, CFHR4, MGST3, PLEKHG4, ZNF678, TRIM46, CCDC42, CENPN, MPDU1, ADAM28, MTBP, PSEN2, ZNF469, ACBD3, TSNARE1, VAPB, EFNA1, PHACTR3, FCGR3A, BCAS1, PMFBP1, FAM90A10, ENAH, FBXO31, PLXDC1, PHYHIP, TMEM9, FAM209A, DDX59, EEF1D, NDUFS2, MYOCD, LYPLAL1, SLC66A2, DEFA6, ZBP1, FAM90A7, AHCTF1, AQP10, ATF6, ZFPM2, H2BC26, SHC1, ACD, TNFSF13, RNF19A, MYOG, DDX19A, SLC35G5, GABARAPL2, SENP3, PKP1, RMDN1, RP1L1, CASS4, ZGPAT, WNT3A, SNTB2, DEFB104A, NTPCR, MTSS1, CLEC10A, ETNK2, SH2D1B, YOD1, CDYL2, SLC16A11, LRATD2, MVD, MTMR9, CIAO2B, AARS1, CDH8, NTRK1, PARP10, TMEM64, TXNL4A, CLEC4D, ENPP2, GAN, EDARADD, SRGAP2, MSR1, ADORA1, SLC25A37, NENF, NAGLU, CES2, CHRAC1, ENTPD4, CEBPB, CALHM1, COG4, SPAG11B, MICU3, HHAT, SFTPC, ANKRD60, LRP12, PTP4A3, FCGR3B, PIP4P2, RBBP8NL, STUM, TRIM11, RAB27B, KHDRBS3, RANBP10, ERI1, CKLF, DUS2, WDR59, IFNA2, INTS10, FHOD1, SIPA1L2, NRN1L, CTSZ, ILF2, ST3GAL2, KCTD11, XKR6, INTS9, CCAR2, GABARAP, MARK1, FBXO43, PPP1R12B, LYNX1, OR2AJ1, MATN2, RGS5, IL20, C1orf35, GSE1, FOXL1, NFASC, PSMD7, LCE1B, RAD21, MAF1, LCE3A, FHIP2B, ZNF281, COASY, ZNF696, HSD11B1, KLHDC8A, ZNF217, LRRC52, SOX18, MRPL24, IL17C, TEK, SPRR2B, FGF4, TAF1C, MEF2D, WRN, EMC8, PTK2B, MARVELD3, CMIP, EIF3H, EMC2, ZFHX4, SHANK2, HPR, CTSB, PCNX2, SMPD3, LCE2D, TNNI1, LY6E, DCAF4L2, CCT3, PSKH2, H3-3A, ZDHHC1, CFAP263, YTHDF1, IBA57, SHE, ZNF18, LIME1, TUBG1, CBFA2T3, CSMD3, CBLN4, ZFP64, ZNF512B, E2F5, STAU1, SRP9, PPP1R15B, SS18L1, NIPAL2, PPFIA4, CA5A, ZFP41, DYRK3, ATP6V0D1, ZNF572, FANCA, KATNB1, NIP7, SCO1, C8orf58, YWHAZ, ANGPT2, MIXL1, BANP, PPFIA1, ZNF704, EIF3E, NCALD, CDH15, OPRL1, NAXE, LCE3E, SHARPIN, TNFRSF10D, PDP2, CTCFL, ATP6V0A1, SORBS3, LAX1, SDHC, R3HCC1, MBTPS1, UCKL1, PLEC, PIK3R5, ZFPM1, CFAP20, TMCC2, AP1G1, TRMT9B, CCDC25, DOK5, LGALS8, KCNQ2, VPS37A, FAM217B, NR1I3, KCNV1, THEM5, GPR37L1, RORC, ZFHX3, COA6, DEFB103A, KLF10, KIF13B, MC3R, SLC27A3, MTG2, HAS3, LCE5A, ZNF319, B3GALNT2, GREM2, SLC13A5, OGFR, FAM90A8, LIN9, PLAA, HAX1, JTB, TEKT1, IQGAP3, LONRF1, ERO1B, GJC2, SAMD10, COG8, SLC7A5, GNAS, SDR42E1, SPATA2, SLC9A5, EPHX2, PHF23, PMVK, MYOM2, CARMIL2, PFKFB2, RRM2B, PEX2, TAF2, BCAN, PUF60, CTCF, PTPN7, CNGB1, RTF2, LEFTY1, ADCY8, PRPF6, SRMS, RPL13, SQLE, CHMP1A, ST3GAL1, KDM6B, SNAI1, FAM135B, GSDMC, TNFSF12-TNFSF13, MON1B, NES, FCGR2A, NECTIN4, PBK, PSD3, FCRLB, ELMO3, TMEM74, SLC50A1, DRC4, COX4I1, MRPL55, CYP24A1, NAT1, GUK1, TNNT2, ATXN1L, C16orf46, ADRA1A, LCAT, POLR3D, XKR5, DPEP1, PRDM7, SH2D2A, CHRM3, KCNK1, POLR2C, DVL2, DMTN, ANO1, ZBTB4, C8orf76, TMCO1, DHODH, USP43, MOCS3, MDM4, BMP7, IARS2, KPRP, RBPMS, HSD11B2, VPS4A, PEBP4, E2F4, PTGIS, SLC2A4RG, CNTNAP4, MYBPH, MYH10, ARFGEF2, EBF2, RHCE, FA2H, BACC1, NAV1, TRADD, NECAB1, C4BPA, DOCK5, GGPS1, GPR20, ZBTB7B, KLHDC4, NSMCE2, NDUFAF6, RXRG, MRC1, REEP4, EFNA4, TRAF5, AGPAT5, TRIB1, ARID4B, KBTBD11, NAPRT, RSPO2, COL14A1, AIPL1, CDKN2A, STAT5A, S100A3, PHLDA3, BIN3, FNDC11, LPGAT1, CCN4, CYRIB, DENND4B, APOA2, MYH1, TRAPPC2L, CIBAR2, CDK18, GPR25, RHOBTB2, ZNF276, CALB1, TSNAXIP1, LCE1E, CBFB, POP1, ZNF707, CKS1B, NAE1, ALOX12B, COL22A1, TNFRSF10B, NKX3-1, MYH2, ADAMTS18, GPR137B, FMN2, SPMIP8, TRAPPC9, PER1, TUBB1, SYT14, BCAS4, FCGR2B, ANKRD11, GSR, SLCO4A1, HSD17B2, CDK10, HSD17B1, DCC, RNF114, ADAR, FOXC2, NR5A2, CRABP2, LDHD, RAB25, CDH3, PURG, SALL4, ATP2B4, DSTYK, LRRN2, PRMT7, MSRA, RABIF, CLU, FGF19, CCND1, OSR2, ZNF695, RPL26, MYH8, NOL3, INTS7, IL24, LGI3, LBR, LCE1C, COQ8A, DNAJC5, MLX, XAF1, ZNF395, KARS1, MAFA, DNAH9, STAT3, UTP25, CLDN7, LYPD2, FGL1, IL10, RBM38, SCAP, SPATA13, TXNL4B, CDH11, COL9A3, LCE2C, RGS4, MTUS1, BGLAP, CNTN2, KDM5B, ENKD1, DUSP12, LPL, LCE1A, TAF4, DECR1, EQTN, ATP5F1E, CRISPLD2, SPRR2A, LCE1F, CMTM1, CCDC190, MACO1, RD3, MLYCD, S100A8, CHRNB2, RHBG, TNKS, ADAM7, NUCKS1, TOP1MT, BORCS6, PIMREG, FBXO39, DDX19B, TIMM17A, VPS9D1, TERF2, PINX1, STX8, NFATC3, EXOSC4, TMEM65, AFF2, ZHX1, RNF139, CYP11B1, SF3B3, NELFCD, TPM3, CDH5, ADAMDEC1, MAPKAPK2, DPEP2, SLC25A35, CSE1L, FGF20, ZC2HC1A, DIDO1, RPL30, WNT9A, TCHH, KLHL36, SLC12A4, TYW2, GNRH1, IRF6, TMED6, CTTN, PYGO2, ACAP1, FZD6, DYNLRB2, TATDN1, BPNT1, MTAP, CABLES2, CYBA, CLEC3A, SLC7A6OS, LEPROTL1, GFUS, SLC39A14, FZD3, LGR6, DSCC1, DISC1, HES7, LY6K, CRTC2, CNTROB, VPS13B, CDH1, CHST6, PNMA2, TMEM88, PABPC1, IFNE, EXOC8, ODF4, MAP1LC3B, MAP10, AZIN1, WWP1, ZNF592, KCNG2, SNAPIN, GRINA, ADAM15, PNOC, FCMR, ELAC2, DLC1, RBM34, ESCO2, DCST1, PIGR, RIMS2, PTPN1, IPO9, BTNL2, BLK, ZNF623, SPRR4, S100A12, FDFT1, COX6C, NEK2, PDLIM2, HSF4, CYB5R1, CHRNA4, TXNDC17, ANGPT1, DEFB106A, BTG2, UBAP2L, VAMP2, PPP1R3D, CSNK2A2, KCNH1, TMEM183A, WASHC5, RCSD1, EXT1, KIF14, KCNN3, SPRR3, ATP1B2, COTL1, CCDC68, TOMM40L, JPH3, CLDN23, NRBP2, EHHADH, FAM90A9, POU5F1B, SARAF, ZNF670, CTSE, SOX7, CSRP1, GAS7, CHRNA2, APRT, IFT74, JRK, KCNS2, MYH3, UBXN8, DDR2, ZP4, IFNA1, TDRD10, MTDH, CR1, AURKB, PSCA, RTEL1, FBXO16, SPRR2G, PAG1, MTARC2, TEX15, LRRC71, KLHL12, SHBG, ACADVL, C4BPB, ADGRG1, SAMD12, COL20A1, BCAR1, CD68, CR2, TAT, TRPS1, NBN, UBE2T, PPP1R3B, PYCR2, DNAH2, RGS19, IRF8, CD55, ASAP1, THBS3, DHX38, GLP2R, CHI3L1, SYCP2, PDPR, TRAF3IP3, BCO1, SMYD3, MAL2, CR1L, DEFA4, PCM1, RAB3GAP2, ARHGEF15, DCST2, MPZ, FGF11, NUGGC, SPO11, WRAP53, CYC1, NLGN2, GINS2, AVPR1B, MUC1, NTAQ1, EIF5A, CPNE7, S100A7, NTN1, DRC8, CDC42BPA, TRIM17, GALNT2, HRH3, GOLT1A, IL19, CRCT1, CA7, DCTN6, NPR1, CHIT1, ZFP1, ITPKB, DEFB105A, KCNK9, DNAH14, IL7, THAP11, AGRP, FCER1G, PIEZO1, SPATC1, FGF3, KCTD9, FLG2, EPHX1, NOS1AP, BIRC7, FCSK, TMEM102, GALNS, CTRB1, PPP2CB, ADGRG3, TIGD5, TSHZ2, CNGB3, TUSC3, CYB5D1, NID1, SLC41A1, CNST, SMG5, EGLN1, OPTC, EXTL3, CHMP7, NDEL1, SWT1, RFWD3, NFAT5, ZNRF1, NKAIN4, MC1R, FSAF1, SPATA46, ABHD16B, SPRR1B, OXR1, KLHL9, CAAP1, PCK1, DEFA5, SLC45A4, RPTN, MTARC1, TNK1, OR52N2, CHST4, KCNT2, SPRR2E, POGK, PLA2G15, CSGALNACT1, PARD6B, NFATC2, CHST5, ZBTB46, LENEP, PMF1, SPRR2F, TNFSF12, ZNF831, DPEP3, POLR2A, BCL6B, AURKA, UBE2Q1, HEATR1, CFAP141, RBBP5, C1orf74, ZDHHC2, USP10, RAE1, TTC19, ASGR1, EGR3, PHLPP2, LMX1A, ELK4, RAB22A, HRNR, UBR5, TNFRSF10A, GRHL2, PSMC3IP, RNF187, OSGIN2, DYNC1LI2, NECAB2, CHRNB1, HLA-DRA, EFNA3, ARL8A, OSBPL2, PAQR6, CTRB2, ZFAT, GCSH, TRIM35, HAPLN2, TTC24, ADRM1, DDX28, KCTD19, CDH4, GPAA1, IL6R, KLHL38, GID8, SNAP47, RBFA, TMEM208, MLKL, MMP16, KRTCAP2, ZNF23, CDKN2B, MRGBP, RGS7, SOX15, CNOT7, STK3, CTHRC1, GML, S100A5, STC1, C1orf115, TMEM95, LELP1, ABRA, DERPC, CDH26, CDT1, ANKRD46, ARHGEF10, EFNB3, SACK1A, PLSCR3, LOXL2, NPBWR2, SPIRE2, SNRPE, BAALC, ADNP, SPRTN, ZNF706, HSDL1, EDC4, FOXF1, CSTF1, MTMR7, DNAAF1, ALOXE3, GOT2, OBSCN, DCAF13, SYT2, ODF1, DEFB136, MRPL13, B4GALT5, OSGIN1, SLC39A1, PSKH1, IVL, CAMSAP2, SCRIB, ZNF19, S100A14, DUSP4, WWP2, DMRTA1, DLG4, DOK2, S100A9, MCPH1, BEAN1, ADIPOR1, INSRR, LCE4A, SLC60A1, ATMIN, RHOU, ARHGEF11, TMEM256, ERICH5, FLG, TFAP2C, GPS2, PFDN4, CNOT1, NAA38, ELP5, LCE3D, SLC35F3, LMOD1, SEMA4A, ZBTB41, MRPS28, RPS21, TPK1, LINGO4, ZC3H18, G0S2, KLRB1, CELF3, CFDP1, FGF17, TNFRSF6B, ZNF669, MYC, S100A11, FXR2, KIAA0753, TPD52, PLD5, LCE1D, RGS22, SULF2, SLC45A3, TCHHL1, LCE2B, CYB5B, RAB29, OTUD6B, WFDC1, NUP133, S100A4, PKHD1L1, S100A7A, PGLYRP3, S100A6, DEFA1, ASGR2, DEPTOR, RNF166, MRPL9, NPEPL1, KCNAB3, RABGAP1L, CENPT, UTP4, MAP2K4, NUTF2, CREG1, SLC30A10, MYH13, TPD52L2, HSD17B7, CD34, KCNQ3, RIDA, NEIL2, NEFL, PLCG2, LCE3B, CREB3L4, CRNN, LYST, RAB13, FAM167A, TDRKH, RCVRN, TCF25, LGTN, PBX1, S100A2, C9orf72, FAM91A1, ESRP2, S100A10, ACTA1, ELP3, FBXL8, IGK, SPRR2D, WWOX, TRHR, ALOX15B, KIFC3, THEM4, SCARA3, GATA5, RPS27, DPYSL2, RYR2, STX16, RCOR3, PREX1, NEFM, HR, EPRS1, PMEPA1, SLC17A9, CMTM3, GUCY2D, CNIH3, YBX2, ZBTB10, DENND3, CYP11B2, ELAVL2, NDUFB9, GLI4, ZDHHC7, CMTM2, PHF20L1, CTRL, TNFRSF10C, NKX2-6, PFAS, ARFGAP1, EDN3, SH2D4A, CHD3, VHLL, PSMB10, KCNB1, LAMA5, SOX13, LEFTY2, PPP3CC, XPO7, PKIA, DENND1B, DPM1, TCEA2, STMN2, MFHAS1, MIMS2, SPRR1A, ATAD2, RIPK2, LTO1, DERL1, S100A16, CFAP52, ADPRM, LCE2A, TP53, REN, METTL25B, AGO2, ZC3H3, LMNA, MTR, CPNE3, COLEC10, MAPK15, LCE3C, HNF4G, GMEB2, GATAD2B, UHMK1, RNPEP, SLA, PGLYRP4, KCNG1, ALOX12, OR5W2, HYDIN, NPM2, PEAR1, CALB2, SGCZ, GNG4, CAMK1G, PRSS38, RBIS, CDH13, SLC26A7, MED30, PITPNM3, NUP210L, HSBP1, DEFB134, CMC2, NQO1, PSMA7, ADAT1, LAMB3, TMEM63A, IFNA6, H2AC25, SPAG1, INTS3, CFAP126, HAS2, SLURP1, SLC26A9, RASSF5, FADD, TERF2IP, NUAK2, EEF1A2, TMEM71, GNPAT, NOB1, CLEC2D, NAT2, SHISA4, ETV3, PARD6A, ATP8B2, NUDCD1, SLC18A1, HELZ2, LEMD1, MED31, RHEX, SPG7, PLXNA2, POLR2K, HP, RIPOR3, ADAMTS4, FLAD1, SLC2A4, UCK2, BMP1, ALDH9A1, NUF2, KIAA0513, NTSR1, SNTB1, TSACC, LAPTM4B, SLC30A1, DRC7, KISS1, INAVA, CHTOP, MYH4, OLFML2B, CACNA1S, ELF3, IFNK, DEFB1, LZTS1, FMOD, ATP6V0D2, SLC7A13, IKBKE, TFB2M, TPPP3, TBC1D31, SERTAD4, PLEKHA6, STMN4, TNFRSF11B, TBCE, TRAPPC1, PIK3C2B, TUSC1, IFNA13, SLC25A32, EXOSC6, PRELP, SAT2, OPLAH, ZHX2, IFNA8, CDH16
Column: 12864_2016_2911_MOESM1_ESM.xlsx-Table_5-Unnamed_4

Genes (39): ESR1, MAP2K1, MAPK8, CCND1, AKT1, TP53, AR, PTEN, PGR, GATA3, PECAM1, PIK3CD, RPS6, MAPK1, GSK3A, DACT1, STAT3, BCL2, AKT2, SRC, PDK1, CDH1, COL6A1, ERBB2, AHSA1, RPS6KB1, AKT3, CCNE1, PRKCA, CCNB1, STMN1, TSC2, YBX1, EIF4EBP1, CAV1, KDR, EGFR, SERPINE1, IGFBP2
Column: 12864_2016_2911_MOESM1_ESM.xlsx-Table_6-Additional_file_1_Table_6_The_comparison_of_phosphorylation_protein_vs_gene_expression_in_cell_lines_and_tumors

Paper: PMC5001206
